Paper: PMC3412919
Source: Rummagene, which extracts columns of genes from supplementary tables. Genes are given as human symbols even where the study used another organism, and not in the table's order.

Column: v1.xml-Table_1-Gene_symbol
Genes (43): SLC1A4, NAMPT, ATP1B1, CLIP1, ITGB3, PRXL2A, SLC2A14, DHRS7, FTH1, ISG15, HLA-A, TECR, ACO1, SEPTIN7, LMAN1, HSPA1A, YWHAH, AP1G1, GBP1, ATP6AP1, ENO2, IPO7, FTL, NUCLEOLIN, CKAP4, ADPGK, SCARB2, PSMD2, DYRK4, CCT8, SCAMP3, TRPV2, MYDGF, RDH11, NAPA, ITGB1, APOL2, RTN4, B2M, SOD2, TMBIM6, TMX1, HK2

Column: v1.xml-Table_2-Gene_symbol
Genes (62): PLBD1, DECR1, RPS6, RPSA, HSD17B10, HCLS1, H1-2, LTA4H, PRKACB, RPL4, H4C1, PGLS, COX4I1, S100A9, PEBP1, ASAH1, VARS1, CTSS, ARHGDIB, SEPTIN11, VAT1, CYP27A1, SGSH, COX5B, GUSB, PKM, NCKAP1L, RPL29, IDH2, HEXA, FUCA1, GANAB, AHNAK, PGM2, GAA, CD44, TPP1, S100A8, BASP1, RHOG, NAGLU, NIPSNAP3A, H2BC15, MARCKS, S100A10, XPNPEP1, FAH, H3-3A, FLNB, CAPZA1, COTL1, H2AC6, ALOX5AP, NAAA, DPP7, GPX1, STXBP2, HADH, EML4, GPNMB, RAD23B, GALM
